Paper: PMC10352992
Gene lists read by software from the paper's tables and supplementary files (Rummagene). Names were converted to human gene symbols, whatever the organism studied; row order is not kept.

Column: fphar-14-1193213.pdf-12-_
Genes (24): A2ML1, BATF2, IRF6, LGR5, LMNB1, MTA3, NF2, NFKB1, NRAS, PHLDA2, PIK3CA, PIM1, PMEPA1, SDS, SGPL1, SLC25A1, SMAD4, SOX2, SOX9, TBX5, TCF7L2, TRIB2, VEGFA, ZNF326
